Paper: PMC12631847 (part 6 of 6)
Gene lists read by software from the paper's tables and supplementary files (Rummagene). Names were converted to human gene symbols, whatever the organism studied; row order is not kept.

Column: ADVS-12-e02269-s004.xlsx-Sheet4-Unnamed_6
Genes (2239): A1BG A4GALT AARD ABCA10 ABCA5 ABCA6 ABCA8 ABCC3 ABCD1 ABHD12 ABHD12B ABHD14A ABHD16A ABHD8 ABI3BP ABL1 ABL2 ABLIM1 ACAT1 ACBD6 ACE ACKR3 ACKR5 ACOT1 ACOT2 ACOT4 ACP7 ACSL5 ACSS1 ACSS2 ACSS3 ACTA2 ACTB ACTC1 ADAM12 ADAM15 ADAM19 ADAM32 ADAM9 ADAMTS10 ADAMTS12 ADAMTS14 ADAMTS15 ADAMTS17 ADAMTS2 ADAMTS4 ADAMTSL1 ADAP1 ADAR ADCY8 ADCY9 ADGRB2 ADGRL3 ADHFE1 ADIRF ADM2 ADORA2B AFF3 AFP AGAP2 AGBL1 AGRN AGTR1 AGTRAP AHR AHRR AJAP1 AKNA AKR1A1 AKR1B1 AKR1B10 AKR1C1 AKR1C2 AKR1C3 ALCAM ALDH18A1 ALDH1A3 ALDH1L2 ALDOA ALDOC ALKAL2 ALKBH7 ALPK2 ALX1 AMDHD2 AMELX ANG ANGPTL1 ANGPTL4 ANK1 ANKFY1 ANKRD16 ANKRD28 ANKRD37 ANKS1B ANO10 ANO8 ANPEP ANXA11 ANXA2R ANXA5 ANXA6 AOAH AOPEP AP2A1 APBB1 APCDD1 APH1A APLN APLP1 APOBEC3B APOBEC3G APOL1 APOL3 APOL6 APOLD1 APP AR ARF1 ARF6 ARHGAP21 ARHGAP29 ARHGAP42 ARHGAP44 ARHGAP6 ARHGEF2 ARHGEF25 ARHGEF38 ARID5A ARID5B ARL10 ARL5B ARL8A ARL8B ARL9 ARLN ARMCX2 ARMH1 ARNT ARPC5 ARPIN ARRDC3 ARSJ ARTN ASAH1 ASAH2 ASB14 ASIC2 ASMTL ASS1 ATF3 ATF4 ATL1 ATOSB ATP11C ATP1A1 ATP1B3 ATP2B2 ATP2B4 ATP6AP1 ATP6AP2 ATP6V0B ATP6V0C ATP6V0E2 ATP6V1G2 ATP8B1 ATP9A ATRNL1 AURKC AUTS2 AXIN2 AZIN2 B3GALNT1 B3GALT4 B3GALT5 B3GAT3 B3GNT5 B3GNT9 B4GALNT4 B4GALT1 B4GALT2 BACC1 BACH2 BAIAP2L2 BAMBI BASP1 BAX BBC3 BCAP31 BCKDK BCL2 BCL6 BCORL1 BDKRB1 BDKRB2 BEST1 BHLHE40 BICC1 BLACAT1 BMF BMP1 BMP2K BMP4 BMP5 BNC2 BNIP3 BNIP3L BOC BORCS6 BPGM BRINP1 BRSK1 BSCL2 BSG BST1 BST2 BTD BTG1 C10orf90 C11orf86 C14orf132 C16orf86 C19orf18 C1GALT1 C1GALT1C1 C1QL2 C1QL3 C1orf167 C1orf21 C2 C2CD4A C2orf66 C3 C4orf54 C5orf58 C6orf132 C7 C8orf82 CA12 CA4 CA6 CA8 CA9 CACFD1 CACNA1C CACNA2D2 CACNB1 CACNB3 CACNG4 CADM1 CALB1 CALD1 CALHM6 CALR CAMK1 CAMK1D CAMK2D CAMK2N1 CAMK4 CAMTA1 CAMTA2 CANX CAPG CAPS2 CAPSL CARMIL1 CASP1 CASP10 CASP14 CAT CATSPERE CAVIN2 CAVIN3 CBLB CBLN3 CBR3 CBS CCDC102B CCDC106 CCDC110 CCDC120 CCDC13 CCDC146 CCDC149 CCDC190 CCDC25 CCDC28B CCDC3 CCDC71 CCDC71L CCDC80 CCDC85B CCDC92 CCL20 CCN1 CCN2 CCN3 CCN4 CCN5 CCNB1IP1 CCNG2 CCSER2 CCT6B CD109 CD163 CD24 CD274 CD276 CD320 CD36 CD38 CD55 CD63 CD70 CD72 CD81 CD99 CDC25B CDC42EP1 CDH1 CDH10 CDH11 CDH18 CDH2 CDH3 CDH6 CDHR3 CDK20 CDK2AP2 CDKL5 CDKN2A CDKN2B CDKN2C CDON CEBPB CEBPD CEMP1 CERS1 CETN2 CFAP161 CFAP276 CFAP47 CFAP54 CFAP58 CFB CFH CGREF1 CH25H CHI3L2 CHID1 CHMP2A CHODL CHPF CHRDL1 CHRM3 CHST3 CHSY1 CIMAP3 CITED2 CKAP4 CLCA2 CLCF1 CLCN4 CLCN7 CLDN1 CLDN11 CLDN4 CLDN7 CLIC2 CLIC5 CLMB CLMN CLMP CLN3 CLSTN3 CLU CLXN CMPK2 CMYA5 CNIH2 CNKSR3 CNN1 CNN3 CNOT12 CNTN4 CNTN5 CNTNAP1 CNTNAP2 CNTNAP3 CNTNAP3C COL12A1 COL13A1 COL14A1 COL15A1 COL1A1 COL1A2 COL21A1 COL23A1 COL24A1 COL28A1 COL3A1 COL4A1 COL4A2 COL4A5 COL4A6 COL5A1 COL5A2 COL6A3 COL8A1 COLGALT1 COLQ COMMD6 COMT COPA COPS8 COPZ2 CORO1A COX7A1 CPA4 CPEB2 CPQ CPT1C CPXM1 CRACDL CRAT CRBN CREB3L1 CREB5 CRELD1 CRELD2 CRISPLD2 CRYAB CSF1 CSGALNACT1 CSMD3 CSPG4 CSPG5 CSRNP1 CST3 CSTB CTPS2 CTSA CTSB CTSC CTSD CTSF CTSH CTSK CTSL CTSO CTSS CTSV CTSZ CTXN1 CUEDC2 CUTA CXADR CXCL1 CXCL10 CXCL12 CXCL2 CXCL3 CXCL5 CXCL6 CXCL8 CXCR4 CYB5D2 CYB5R2 CYB5R3 CYBC1 CYP1B1 CYP27A1 CYP27B1 CYP7B1 CYSTM1 CYTL1 CYYR1 DAB2 DAD1 DAGLB DALRD3 DAPK1 DAPK3 DAXX DCAF11 DCHS2 DCLK1 DCLK2 DCN DCTN6 DDAH2 DDIT3 DDIT4 DDIT4L DDR2 DDRGK1 DDX60 DDX60L DECR1 DENND2A DENND2B DENND2D DENND3 DENND5A DENND6B DEPP1 DGAT1 DGKI DHCR24 DHCR7 DHRS13 DHRS3 DHRS4L2 DHTKD1 DHX58 DIAPH2 DIO2 DIO3 DIP2C DIRAS1 DISC1 DISP1 DMD DMGDH DMRTA2 DNAAF3 DNAJC1 DNAJC15 DNAJC4 DNAL4 DNASE2 DNER DNHD1 DNPH1 DOCK11 DOCK4 DOCK6 DORIP1 DPF3 DPM3 DPP4 DPYD DPYSL2 DPYSL4 DRAM1 DRAM2 DRC10 DSC3 DSEL DSTN DSTYK DTX2 DTX3L DUSP4 DUSP8 DVL2 EBF1 EBP ECHDC3 EDEM1 EDIL3 EDNRA EDNRB EEPD1 EFEMP1 EFEMP2 EFHD1 EFNA1 EFNA3 EFNA4 EFNB3 EGF EGFR EGR1 EGR2 EHD2 EHF EIF4EBP1 EIF4EBP3 ELAVL2 ELF3 ELL2 ELOVL5 EMC3 EMD EMP2 EN1 ENAH ENO2 ENPP2 ENPP4 ENTPD6 ENTREP3 EOMES EP300 EPAS1 EPHA3 EPHA4 EPHA5 EPHX1 EPS8L1 EPSTI1 ERBB2 ERFE ERGIC3 ERICH1 ERO1A ERP29 ETDA ETS2 ETV6 ETV7 EVA1A EVA1C EVI2A EXOC4 EXOSC4 EYA1 FADS1 FADS2 FADS3 FAM107B FAM110B FAM120C FAM149B1 FAM171A2 FAM174C FAM20C FAM216B FAM3A FAM43A FAM50A FAM89A FAM89B FANCF FANK1 FAS FASN FAT4 FBH1 FBLIM1 FBLN2 FBN1 FBN2 FBXL15 FBXO33 FCN2 FDFT1 FDPS FERMT2 FGF10 FGF18 FGF2 FGFR2 FGFRL1 FGL2 FHDC1 FHIP1A FHIP2A FHIP2B FHIT FIBCD1 FKBP2 FKBP7 FKBP8 FLNA FLRT2 FLT3LG FMO2 FMO3 FMO4 FN1 FNDC1 FNDC10 FNDC4 FOS FOSL2 FOXB1 FOXC1 FOXH1 FOXI1 FOXP1 FRAS1 FRAT1 FRMD4A FRS3 FRY FSAF1 FSIP2 FST FSTL1 FSTL3 FSTL5 FTH1 FTL FUNDC2 FXYD5 FYB1 FZD2 FZD4 FZD8 G6PD GABARAP GADL1 GALNT12 GALNT16 GALNT2 GAS1 GAS6 GASK1B GATA3 GBA1 GBA3 GBP1 GBP2 GBP3 GBP4 GBP5 GCAT GCNT4 GDF15 GDF5 GDI1 GDPD5 GFOD1 GFRA1 GGACT GGPS1 GGT5 GIPC3 GJA1 GLA GLB1 GLI3 GLI4 GLIPR1 GLIPR1L1 GLIS1 GLIS3 GLMP GLUD2 GLYATL2 GM2A GMDS GMPR GNA14 GNAO1 GNAZ GNG2 GNG4 GNPTG GPAA1 GPC6 GPNMB GPR139 GPR155 GPR157 GPR162 GPR17 GPR88 GPRC5A GPSM1 GPX1 GPX4 GPX7 GRAMD2B GRB10 GRHL2 GRHPR GRIA1 GRID2 GRIK1 GRIN2A GRINA GRIP2 GRK4 GRN GSDMC GSDMD GSTA2 GSTM1 GSTM2 GSTM3 GSTP1 GSTT2B GTPBP2 GUCY1A2 GUCY1B1 GUK1 GXYLT2 GYG2 GYPC GYS1 H1-0 H1-1 H2AC25 H2BC26 H2BC3 H3C1 H3C11 H3C3 H4C1 H4C13 H6PD HACD1 HAS2 HAS3 HBEGF HCAR1 HCFC1R1 HCN1 HCN3 HDAC11 HECW1 HELZ2 HERC4 HERC5 HERPUD1 HES4 HES6 HEXB HEY1 HGF HGSNAT HHIPL2 HIBADH HILPDA HIVEP3 HK1 HK2 HKDC1 HLA-DOB HLA-E HLF HLX HMBOX1 HMCN1 HMGCR HMGCS1 HMOX1 HOMER3 HOMEZ HOOK3 HOPX HOXA13 HOXB13 HOXB8 HOXC12 HOXC13 HOXC4 HOXC5 HOXC6 HPGD HPSE HRCT1 HRH1 HRNR HS1BP3 HS3ST1 HS6ST3 HSD11B1L HSD3B7 HSF4 HSP90B1 HSPA5 HSPB1 HTR1B HTR1E HTR1F HTR2A HTRA1 HUNK HYAL2 HYAL3 HYOU1 ID1 ID2 ID3 ID4 IDH2 IDH3G IDI1 IDO1 IER3 IER5L IFI16 IFI30 IFI35 IFI44 IFI44L IFIT1 IFIT2 IFIT3 IFIT5 IFITM1 IFITM10 IFITM3 IFNB1 IFNGR1 IGF2R IGFBP1 IGFBP3 IGFBP4 IGFBP7 IGFL2 IGFN1 IGSF3 IGSF8 IGSF9 IKBKB IKZF1 IKZF2 IL11RA IL15RA IL16 IL17RC IL17RE IL1R1 IL1RAP IL20RB IL21R IL2RA IL36R IL4I1 IL6 IL7R ILDR2 IMPA2 INAFM1 INAVA ING1 INHBA INHBE INSIG2 INSR INTS10 IRF1 IRF2 IRF2BP2 IRF7 IRX5 ISG15 ISG20 ISLR ISLR2 ISM1 ISOC2 ITGA10 ITGB1 ITGB8 ITGBL1 ITPR1 ITPRID1 JAG1 JAK2 JAM2 JCAD JMJD4 JPH2 JUN JUNB JUND JUP KANK1 KANK2 KANK4 KAT6A KAZN KCNAB2 KCNB1 KCNE1 KCNG1 KCNH1 KCNIP1 KCNJ2 KCNK2 KCNK3 KCNK9 KCNQ3 KCNS2 KCNS3 KCTD1 KCTD12 KCTD9 KDELR1 KDELR3 KDM5B KDM6B KHDRBS3 KIAA1217 KIAA1755 KIAA2013 KIF13B KIF1A KIFC2 KIRREL1 KLF12 KLF17 KLF4 KLF5 KLF6 KLHDC1 KLHDC7B KLHDC9 KLRC2 KMO KRABD3 KRT19 KRT7 KRT71 KRTCAP2 KSR1 KYNU L1CAM L3MBTL4 LAGE3 LAMA3 LAMA4 LAMA5 LAMB1 LAMB2 LAMC1 LAMP1 LAMP2 LAMTOR2 LAPTM4A LARP6 LCP1 LDAF1 LDLR LDOC1 LEMD1 LENG8 LENG9 LEPR LGALS1 LGALS3 LGALS8 LGALS9 LGI4 LGR4 LHFPL2 LHFPL6 LHX9 LIF LIFR LIN7B LINGO2 LIPA LMAN2 LMF2 LMNA LMO3 LMO4 LONP1 LONRF1 LOX LOXL2 LPAR1 LPAR6 LPCAT1 LRAT LRATD1 LRATD2 LRFN4 LRIG3 LRMDA LRP1 LRP11 LRP1B LRP3 LRRC3 LRRC34 LRRC3C LRRC41 LRRC63 LRRN1 LRRN2 LSAMP LSS LTBP1 LTBP3 LTBR LTF LUM LURAP1 LURAP1L LUZP2 LY6E LY6K LYPD5 LYPD6 LYST LZTS1 LZTS2 LZTS3 MACO1 MACROD2 MAFB MAFF MAGED1 MAL2 MALL MALRD1 MAML2 MAN1A1 MAN1B1 MAN2A1 MANBA MANF MAP10 MAP1B MAP1LC3A MAP2K6 MAP3K10 MAP3K6 MAP3K8 MAP6 MAPK15 MAPK3 MAPK8IP1 MARCKSL1 MARK1 MARVELD2 MAST1 MATCAP2 MATN2 MATN3 MB MBNL2 MBOAT7 MCAM MCPH1 MCRIP1 MCTP2 MDK ME1 MED13L MEDAG MEF2A MEGF6 MEIS3 MEOX2 MEST METRNL METTL26 MEX3A MEX3B MFAP2 MGARP MGAT4A MGAT4C MGP MGRN1 MGST3 MICALL1 MICOS13 MICU1 MID1 MID1IP1 MIEN1 MIF MIF4GD MILR1 MINAR1 MINK1 MIPEP MISP MITF MLPH MMP11 MMP14 MMP15 MMP17 MMP2 MMP25 MOB3C MOSPD1 MOSPD2 MOV10 MPG MPI MPND MPST MR1 MRC1 MRC2 MROH9 MRPL54 MRPL55 MRPS21 MRTFA MSC MSMO1 MSRB2 MSS51 MST1R MT1E MT1M MT1X MTCL1 MTFP1 MTMR11 MTMR3 MTSS2 MUC1 MUC16 MUC5AC MUS81 MUSK MVD MVK MVP MX1 MX2 MXRA5 MYADM MYCL MYD88 MYDGF MYH9 MYL6 MYL9 MYLK2 MYO10 MYO16 MYO1E MYOCD MYOF MYOZ3 MYRFL N4BP2L1 NAA80 NAB2 NAGA NAGLU NALF1 NAMPT NAPA NAPRT NAT14 NAV1 NAV2 NCALD NCAM1 NCAM2 NCOA7 NCSTN NDNF NDP NDRG1 NDUFA13 NDUFA3 NDUFAF3 NEBL NEDD9 NEFM NEK7 NENF NEU1 NEURL1B NEURL2 NFATC4 NFE2 NFIL3 NFIX NFKBIA NFKBIL1 NFKBIZ NGF NHSL3 NIBAN1 NID1 NID2 NIM1K NIPSNAP1 NIPSNAP2 NKIRAS1 NKX6-1 NLGN2 NLGN4X NLRC5 NMB NME3 NMNAT2 NMT2 NNMT NNT NOL3 NOMO2 NOMO3 NOTCH2NLR NOTCH3 NOVA1 NPC1 NPC2 NPEPL1 NPIPA7 NPNT NPR3 NPTX1 NPY1R NPY5R NQO1 NR4A2 NR4A3 NR5A2 NRBP2 NREP NRG1 NRP1 NRP2 NRSN2 NSD3 NSDHL NTAN1 NTN1 NTN4 NTNG1 NTRK2 NTRK3 NUCB1 NUCB2 NUDT12 NUDT18 NUPR1 NXN NXNL2 OAS1 OAS2 OAS3 OASL OBSCN OBSL1 OCEL1 OCIAD2 OGDHL OGFR OGG1 OLFM1 OLFM2 OLFML2A OLFML2B OPLAH OPN3 OPTN ORAI3 OSMR OSR2 OSTN OTUD1 OTX1 OVGP1 OXTR P2RX4 P2RX6 P3H1 P3H2 P3H3 P3H4 P4HA1 P4HA2 P4HA3 P4HB P4HTM PABPC3 PABPC4L PACSIN3 PALM PALMD PAOX PAPPA PAPPA2 PARM1 PARP10 PARP12 PARP14 PARP9 PARVB PAX6 PAX8 PBX1 PBXIP1 PC PCBP3 PCBP4 PCDH1 PCDH10 PCDH17 PCDH18 PCDH20 PCDH7 PCDH9 PCDHB9 PCDHGA6 PCDHGB7 PCDHGC3 PCDHGC5 PCED1A PCK2 PCSK1 PCSK9 PCYT1B PDCD1LG2 PDE1A PDE1C PDE3A PDE4B PDE5A PDE7B PDGFD PDGFRA PDIA4 PDIA5 PDK3 PDK4 PDLIM1 PDLIM2 PDLIM3 PDLIM5 PDLIM7 PDX1 PDXK PDZD2 PDZRN3 PEDS1 PELI3 PER1 PEX6 PFKFB3 PFKFB4 PFN1 PGBD3 PGD PGF PGGHG PGM5 PGR PHF11 PHGDH PHLDA3 PHYH PID1 PIGQ PIK3R1 PIK3R3 PIM1 PIMREG PITPNM3 PITX1 PIWIL2 PJA2 PKD1 PKDCC PKIG PLA2G4A PLA2R1 PLAAT4 PLAC1 PLAC9 PLBD2 PLCD1 PLCD4 PLCL1 PLD6 PLEKHA2 PLEKHA4 PLEKHA6 PLEKHF1 PLEKHG4B PLEKHM2 PLEKHO1 PLEKHS1 PLIN2 PLIN4 PLK2 PLOD1 PLOD3 PLPP1 PLPP3 PLPP4 PLPPR2 PLPPR3 PLS3 PLSCR1 PLSCR3 PLTP PLXDC2 PLXNA2 PLXNA4 PLXNB1 PLXNB2 PMP22 PNKP PNMA2 PNPLA3 PNRC1 PODXL2 POLR3D POMK POR PORCN POSTN POU4F2 PPARG PPDPF PPDPFL PPFIA3 PPFIA4 PPIB PPM1H PPM1J PPP1R15A PPP1R16A PPP1R17 PPP1R3C PPP3CB PPP3CC PRAF2 PRAG1 PRDX2 PRDX4 PRDX5 PRG2 PRICKLE2 PRICKLE3 PRICKLE4 PRKCA PRKCSH PRKG1 PRLR PROX1 PRR12 PRR16 PRR5L PRRT2 PRRT3 PRRX1 PRRX2 PRSS35 PRUNE2 PSAP PSCA PSG4 PSG5 PSG9 PSMB8 PSMB9 PSME1 PSME2 PTCHD1 PTGER4 PTGES PTGFR PTGFRN PTGIS PTGS2 PTK7 PTMA PTMS PTN PTOV1 PTPRC PTPRD PTPRE PTPRG PTPRH PTPRS PURG PXDN PXDNL PXMP2 PXYLP1 PYCR1 PYGB PYGL QKI QPRT QRFP QSOX1 RAB20 RAB27B RAB29 RAB32 RAB33A RAB33B RAB38 RAB39B RAB3D RAB3IL1 RAB7B RAB9A RABAC1 RALGPS2 RAMP1 RARA RARB RASEF RASGRF2 RASL10B RASL11A RASSF1 RASSF6 RB1CC1 RBM24 RBM47 RBP1 RBP4 RCAN1 RCAN2 RCN3 REEP2 REM2 RETREG1 RFX2 RFX8 RGCC RGPD1 RGPD2 RGS3 RGS4 RHBDF1 RHBDL2 RHEBL1 RHOBTB1 RHOBTB2 RHOC RIGI RIN2 RIN3 RIPOR2 RITA1 RNASE4 RNASEK RND2 RND3 RNF122 RNF144A RNF152 RNF182 RNF187 RNF215 RNF31 RNH1 RNPEP ROBO1 ROBO4 ROM1 ROS1 RPL10 RPL28 RPL36 RPL39 RPL8 RPRM RPS28 RPS29 RPS5 RPS6KA2 RPS8 RPSA2 RRAGA RRAGC RRAS RRBP1 RSAD2 RSPO2 RSPO3 RSU1 RTL1 RTL8A RTL8C RTL9 RTN4RL1 RTP4 RUBCNL RUSF1 RXFP1 RXRA RYR3 S100A11 S100A4 S100A6 SACK1B SALL2 SAMD14 SAMD4A SAMD9L SARAF SAT1 SAT2 SBK1 SBNO2 SBSPON SCAMP3 SCARA3 SCARA5 SCARB2 SCD SCG2 SCN3A SCO2 SDC1 SDC2 SDC3 SDCBP SDF2L1 SDF4 SDR39U1 SEC13 SEC23A SEC24D SECTM1 SELENBP1 SELENOM SELENON SELENOO SELENOW SEMA3D SEMA3F SEMA4B SEMA5B SEPTIN5 SEPTIN6 SERF2 SERPINA3 SERPINE2 SERPINF1 SERPINH1 SESN2 SETBP1 SEZ6L2 SFRP1 SFRP2 SGCB SGIP1 SGSM2 SH2D6 SH3BGRL SH3BGRL3 SH3BP1 SH3PXD2A SH3PXD2B SH3RF3 SHANK2 SHANK3 SHARPIN SHC1 SHF SHFL SHISA4 SHISA5 SHISAL1 SHROOM2 SHROOM3 SIGIRR SIGMAR1 SIK1 SIL1 SIM1 SIPA1L2 SIRPA SIRPB1 SIRPD SIX1 SIX2 SIX3 SLAMF9 SLC12A7 SLC12A8 SLC13A5 SLC14A1 SLC15A3 SLC16A14 SLC16A2 SLC19A3 SLC1A1 SLC1A3 SLC1A5 SLC1A6 SLC22A1 SLC22A23 SLC24A2 SLC25A11 SLC25A23 SLC25A25 SLC25A28 SLC25A37 SLC26A6 SLC27A5 SLC2A13 SLC2A5 SLC2A6 SLC33A2 SLC35B2 SLC35F3 SLC35F4 SLC38A6 SLC39A1 SLC39A14 SLC39A4 SLC39A8 SLC43A2 SLC43A3 SLC44A2 SLC44A3 SLC45A1 SLC4A3 SLC50A1 SLC52A2 SLC5A3 SLC6A8 SLC6A9 SLC7A1 SLC7A11 SLC9A9 SLC9B1 SLCO2A1 SLCO3A1 SLCO4A1 SLFN11 SLFN12 SLFN12L SLFN13 SLFN5 SLIT2 SLIT3 SLITRK2 SLITRK4 SLITRK5 SLITRK6 SLPI SMAD1 SMAD6 SMARCA4 SMARCD3 SMIM10 SMIM19 SMIM38 SMN2 SMOX SMPD1 SMTN SNAI2 SNAPC2 SNCA SNED1 SNN SNTB1 SNTG1 SNX18 SOD2 SORBS2 SORBS3 SORCS3 SOWAHD SOX12 SOX14 SOX17 SOX4 SPAAR SPARC SPART SPATC1 SPECC1 SPEF2 SPEG SPIDR SPNS1 SPOCK1 SPON2 SPRY1 SPRY2 SPTLC3 SPTSSA SQLE SRC SREBF1 SREBF2 SRGAP3 SRGN SRPX2 SRR SRRM3 SRSF12 SSBP2 SSPN SSR2 SSR4 ST3GAL1 ST3GAL3 ST6GALNAC5 ST8SIA1 ST8SIA4 ST8SIA6 STAC STAC3 STAM STARD13 STAT1 STAT3 STAT5A STAT6 STBD1 STC1 STC2 STEEP1 STING1 STK3 STK32C STMN2 STMN3 STON1 STON2 STPG2 STRA6 STT3A STX12 STX1B SULF1 SULF2 SUMF1 SUMF2 SUN2 SV2A SVEP1 SVIL SYNC SYNE2 SYNGAP1 SYNGR1 SYNGR3 SYNPO SYNPO2 SYP SYT11 SYT12 SYT15 SYT17 TACC1 TADA3 TAFA1 TAFA2 TAGLN TAGLN2 TAP1 TAPBP TAPBPL TBC1D16 TBC1D17 TBC1D2 TBC1D25 TBC1D3L TBC1D8 TBX15 TBX3 TCN2 TCP11L2 TDO2 TEAD2 TECR TENM2 TENT5A TENT5C TESMIN TEX36 TFAP2A TFAP2C TFPI TFPT TGFB1I1 TGFB3 THAP2 THBS1 THBS2 THBS3 THEM6 THEMIS2 THNSL2 THRB THTPA THY1 TIGD5 TIMP2 TIMP3 TINF2 TKT TLCD2 TLCD4 TLE2 TLE4 TLR2 TLR5 TM2D2 TM4SF1 TM4SF18 TM4SF19 TM7SF2 TM9SF1 TMC4 TMC5 TMCC2 TMED1 TMED3 TMED9 TMEFF1 TMEFF2 TMEM102 TMEM108 TMEM120A TMEM141 TMEM150A TMEM160 TMEM167B TMEM178B TMEM179B TMEM184B TMEM187 TMEM217 TMEM219 TMEM234 TMEM236 TMEM254 TMEM255B TMEM256 TMEM26 TMEM41B TMEM43 TMEM47 TMEM53 TMEM59 TMEM63A TMEM69 TMEM86B TMEM8B TMEM9 TMLHE TMSB10 TMSB4X TMT1A TMTC1 TMTC4 TNC TNFAIP1 TNFAIP6 TNFAIP8 TNFRSF14 TNFRSF1B TNFRSF21 TNFRSF6B TNFSF10 TNFSF12 TNFSF13 TNFSF13B TNFSF15 TNFSF9 TNIP3 TNK1 TNKS TNS3 TOM1 TOX TP53 TP53I13 TP63 TPCN1 TPGS2 TPM2 TPM4 TPP1 TRADD TRAF3IP2 TRANK1 TRAPPC2B TRAPPC9 TREX1 TRHR TRIB1 TRIB2 TRIB3 TRIM16 TRIM17 TRIM2 TRIM21 TRIM22 TRIM34 TRIM46 TRIM8 TRIM9 TRIOBP TRIP6 TRNT1 TRPA1 TRPC6 TRPM4 TRPS1 TRPV3 TSC22D3 TSEN34 TSHZ2 TSNARE1 TSPAN11 TSPAN14 TSPAN4 TSPO TSPYL2 TST TSTD1 TTC13 TTC29 TTLL1 TTLL3 TUB TUBA1B TUBA4B TUBB3 TUBB4A TUFT1 TUSC1 TWF2 TWIST1 TWIST2 TXLNB TXNDC15 TXNDC16 TXNIP TYMP TYSND1 UAP1 UAP1L1 UBA7 UBASH3B UBE2E1 UBE2F UBE2H UBE2L6 UBE2S UBL4A UBTD1 UCP2 UGDH UGGT2 UNC93B1 UPK3BL2 URGCP USP18 USP33 USP53 UST UTS2 VASN VAT1 VAV3 VCAM1 VCAN VEGFA VEGFB VGLL2 VGLL3 VILL VKORC1 VNN1 VNN2 VPS28 VPS37A VSIR VXN WAC WARS1 WBP1 WDR45 WDR86 WIPI1 WNT2B WNT5A WNT5B WTAP WWC3 XAF1 XBP1 YPEL3 ZBTB21 ZBTB22 ZBTB7B ZC3H12A ZDHHC9 ZEB1 ZFP2 ZFP3 ZFP90 ZFPL1 ZFTRAF1 ZIC4 ZKSCAN7 ZMYND10 ZNF135 ZNF185 ZNF213 ZNF217 ZNF223 ZNF25 ZNF251 ZNF281 ZNF350 ZNF354A ZNF358 ZNF362 ZNF365 ZNF385B ZNF385D ZNF395 ZNF425 ZNF438 ZNF444 ZNF446 ZNF460 ZNF497 ZNF501 ZNF502 ZNF503 ZNF513 ZNF524 ZNF532 ZNF579 ZNF580 ZNF581 ZNF593 ZNF618 ZNF648 ZNF704 ZNF727 ZNF784 ZNF860 ZNF865 ZNF888 ZNF98 ZNF99 ZSCAN1 ZSCAN16

Column: ADVS-12-e02269-s004.xlsx-Sheet4-Unnamed_7
Genes (159): ACAT1 ACKR3 ACTA2 ACTB AKR1B1 ALDOA ANG APP ASAH1 ATF3 C3 CALD1 CAT CCDC80 CCN1 CCN2 CCN5 CCNG2 CD163 CD36 CD55 CDH11 CFH CH25H CITED2 CLDN11 COL12A1 COL14A1 COL1A2 COL3A1 COL5A2 COL6A3 COMMD6 COPS8 COX7A1 CPQ CRISPLD2 CTSK CTSL CTSO CXCL12 CXCL8 CXCR4 CYP1B1 DAD1 DCN DIO2 DISC1 DPYD DPYSL2 EFEMP1 EGR1 EGR2 ELOVL5 ENPP2 EPSTI1 EVI2A FAM89A FBLN2 FGL2 FNDC1 FOS FSTL1 FTH1 GAS1 GASK1B GBP1 GJA1 GLIPR1 GPNMB GPX7 GYPC HERPUD1 HOPX HPGD HTRA1 ID2 ID3 IFI16 IGFBP7 ISM1 ITGB1 JUN KDELR3 KLF4 KLF6 LAMB1 LAMP2 LEPR LGALS1 LGALS3 LHFPL6 LIPA LOX LUM MAFB MATN3 MBNL2 MGP MGST3 MSMO1 MT1X NNMT NTAN1 OPN3 PCDH18 PDGFRA PDK4 PHYH PLAC9 PLIN2 PLPP1 PLPP3 PLPP4 PLS3 PMP22 POSTN PRRX1 PTGER4 PTMA RAB32 RGCC RIN2 RNF144A RPL10 RPS5 S100A4 SDCBP SEC24D SERPINE2 SERPINF1 SFRP1 SFRP2 SH3BGRL SLFN11 SNAI2 SNCA SPRY1 SPRY2 SRGN SSPN SSR2 SULF1 SVEP1 TAGLN THBS1 THBS2 TIMP2 TIMP3 TNC TNFAIP6 TSPO TUBB3 TXNIP UBE2E1 UBE2L6 VCAN VKORC1 WTAP

Column: ADVS-12-e02269-s004.xlsx-Sheet6-Gene1
Genes (138): ACAT1 ACKR3 ACTA2 ACTB AKR1B1 ALDOA ANG APP ASAH1 C3 CALD1 CAT CCN1 CCN2 CCNG2 CD163 CD55 CDH11 CFH CITED2 COL12A1 COL1A2 COL3A1 COL5A2 COL6A3 COMMD6 COPS8 COX7A1 CPQ CRISPLD2 CTSK CTSL CTSO CXCL12 CXCR4 CYP1B1 DAD1 DCN DIO2 DPYD DPYSL2 EFEMP1 EGR1 EGR2 ELOVL5 ENPP2 EPSTI1 EVI2A FAM89A FBLN2 FGL2 FNDC1 FOS FSTL1 FTH1 GAS1 GASK1B GBP1 GJA1 GLIPR1 GPNMB GPX7 HERPUD1 HOPX HTRA1 ID2 IFI16 IGFBP7 ITGB1 JUN KDELR3 KLF4 KLF6 LAMB1 LAMP2 LGALS1 LGALS3 LHFPL6 LIPA LOX LUM MAFB MBNL2 MGP MGST3 MSMO1 NNMT NTAN1 OPN3 PCDH18 PDGFRA PHYH PLAC9 PLIN2 PLPP1 PLPP3 PLS3 POSTN PRRX1 PTGER4 PTMA RAB32 RGCC RIN2 RNF144A RPL10 RPS5 S100A4 SDCBP SEC24D SERPINE2 SERPINF1 SFRP2 SH3BGRL SLFN11 SNAI2 SNCA SPRY1 SPRY2 SRGN SSPN SSR2 SULF1 SVEP1 TAGLN THBS1 THBS2 TIMP2 TIMP3 TNC TNFAIP6 TSPO TXNIP UBE2E1 UBE2L6 VCAN VKORC1 WTAP

Column: ADVS-12-e02269-s004.xlsx-Sheet6-Gene2
Genes (140): ACAT1 ACKR3 ACTA2 ACTB AKR1B1 ALDOA ANG APP ASAH1 C3 CALD1 CAT CCN1 CCN2 CCNG2 CD163 CD55 CDH11 CFH CITED2 COL12A1 COL1A2 COL3A1 COL5A2 COL6A3 COMMD6 COPS8 COX7A1 CPQ CRISPLD2 CTSK CTSL CTSO CXCL12 CXCR4 CYP1B1 DAD1 DCN DIO2 DPYD DPYSL2 EFEMP1 EGR1 EGR2 ELOVL5 ENPP2 EPSTI1 EVI2A FAM89A FBLN2 FGL2 FNDC1 FOS FSTL1 FTH1 GAS1 GASK1B GBP1 GJA1 GLIPR1 GPNMB GPX7 GYPC HERPUD1 HOPX HTRA1 ID2 ID3 IFI16 IGFBP7 JUN KDELR3 KLF4 KLF6 LAMB1 LAMP2 LGALS1 LGALS3 LHFPL6 LIPA LOX LUM MAFB MBNL2 MGP MGST3 MSMO1 MT1X NNMT NTAN1 OPN3 PCDH18 PDGFRA PHYH PLAC9 PLIN2 PLPP1 PLPP3 PLS3 POSTN PRRX1 PTGER4 PTMA RAB32 RGCC RIN2 RNF144A RPL10 RPS5 S100A4 SDCBP SEC24D SERPINE2 SERPINF1 SFRP2 SH3BGRL SLFN11 SNAI2 SNCA SPRY1 SPRY2 SRGN SSPN SSR2 SULF1 SVEP1 TAGLN THBS1 THBS2 TIMP2 TIMP3 TNC TNFAIP6 TSPO TXNIP UBE2E1 UBE2L6 VCAN VKORC1 WTAP
